Paper: PMC12606804
Source: Rummagene, which extracts columns of genes from supplementary tables. Genes are given as human symbols even where the study used another organism, and not in the table's order.

Column: 13048_2025_1824_MOESM1_ESM.docx-0-Gene
Genes (5): HSD3B2, CYP21A2, CYP11B1, STAR, CYP17A1
